Gene lists read by software from the paper's tables and supplementary files (Rummagene). Names were converted to human gene symbols, whatever the organism studied; row order is not kept.

Genes (5): AKT1, SLC6A4, MAOB, IL1B, MAOA
Column: 41598_2025_Article_27533.nxml-Table_1-Target

Paper: PMC12700967
